Gene lists read by software from the paper's tables and supplementary files (Rummagene). Names were converted to human gene symbols, whatever the organism studied; row order is not kept.

Genes (7): AKR1C3, CELA1, COXFA4, GAPDH, GZMK, PPIA, RBX1
Column: v1.xml-Table_1-Primers

Paper: PMC13727247
